Paper: PMC6765404
Gene lists read by software from the paper's tables and supplementary files (Rummagene). Names were converted to human gene symbols, whatever the organism studied; row order is not kept.

Column: v1.xml-Table_2-Hugo_Gene_Name
Genes (9): TMTC1, LDAH, VPS50, TENT4A, PPCDC, RIMS1, PELI2, ADCY8, DERA
